Paper: PMC4518221
Gene lists read by software from the paper's tables and supplementary files (Rummagene). Names were converted to human gene symbols, whatever the organism studied; row order is not kept.

Column: srep12484-s1.doc-1-Supplemental_Table_S2_Primer_sequences_used_for_qPCR
Caption: Supplementary Information
Genes (10): CDH2, VIM, GAPDH, CTNNB1, SNAI1, SNAI2, FN1, AQP3, TJP1, CDH1
